Source: Rummagene, which extracts columns of genes from supplementary tables. Genes are given as human symbols even where the study used another organism, and not in the table's order.

Genes (26): LBP, ANKRD1, MT1G, MST1, CLDN7, SLC13A5, XBP1, DIRAS3, LGALS4, FHIT, PIGR, ECEL1, MX1, INHBE, LAMB3, LYZ, CARD14, MPC1, GSTP1, CCN1, DMBT1, CCL24, POLR1H, JAG2, MPL, SERPINA3
Column: 1746-6148-6-44-S1.XLS-IM_vs_all_CTR-Genes_up-regulated_in_IM_treated_animals_compared_versus_all_controls_all_CTR
Caption: were selected using t-test statistics. A p-value <0.05 and a difference of at least **1**  Additional file 1Differentially expressed genes. Tables of differentially expressed genes  Click here for file

Genes (221): CMTM3, BTK, SIGLEC5, COTL1, EIF4B, PNMA2, MMP19, LAMB3, UBASH3B, PLCL2, UAP1, NKG7, TNFAIP2, GNG2, VSIR, ACP5, FCGR3A, RASSF4, GZMH, CMAS, CARD11, CYP11A1, ETNPPL, FMO3, CD8A, DOK2, PSMB9, DEF6, ZNF286A, MXD3, PTPN7, SIPA1L2, TMTC1, IGSF6, ITGB7, CP, MPL, MT-CO1, GMFG, BASP1, CDH17, MT-ND1, LGALS4, CD48, EPCAM, LAMA3, FST, SLC31A2, SLC23A1, LAT2, UGDH, EPHB4, ZSCAN25, LY96, PLAU, DMBT1, ANKRD1, HK3, MPC2, MAF, DENND1C, TNFRSF12A, GSDMD, CCDC88B, ECEL1, PDE6C, BHLHE40, ZEB2, KIF21B, GPLD1, CDH5, EZR, C1QC, LMBR1L, BPHL, DIRAS3, CYP4B1, ZNF75A, CYP2C18, GOT1, MPC1, LAX1, ARHGAP17, ADGRG5, MT-CYB, IFITM3, SEC24D, FHIT, LCN2, BCL11B, TNFRSF1B, PCK2, CDC25A, CD68, CD72, PIK3CD, AGAP2, LTF, FGD3, ME3, MS4A7, MSR1, MYOF, FABP5, SLC22A7, PTPRJ, UBD, IL2RB, ITGAL, TLR2, PTGS1, CD180, FCER1G, OVOL2, ERBB3, CUX2, ITGB2, ADCY7, SURF2, ITIH1, MT1G, ARHGAP30, CBR3, C1QB, MST1, C4BPB, SPP1, DIO1, SMAD9, BACE2, CDKN1C, H1-4, PTPN6, CLDN15, MYO1G, ABR, SDC3, ARMCX6, REEP4, PLVAP, LRCH4, MEP1B, IRAG2, IGF2BP3, GBP6, DHTKD1, SFXN1, WAS, IER5, PRKCB, TMC6, LXN, DNAJB9, PACS1, PLA2G12A, FGD2, RGS19, MSN, CD5L, SERPINA6, NEK1, LCP2, CARD14, ANKS4B, SPIB, SLC46A2, RUNX1T1, RASGEF1A, C2CD2L, SLC2A3, CMTM7, NLRC4, CCN2, CSF1R, TUBB, KCTD12, INHBE, DERL1, TPM1, EFHD2, CDR2, PTPRC, EPB41L3, FOXA2, PDE7A, CROCC, TIMD4, GRAP, IER5L, DOCK8, CCL4, SLC1A2, GSTP1, NBL1, RNF122, IGFALS, C1QA, VSIG4, SLC17A2, ANO1, PER2, TBC1D8, LYZ, ARHGAP25, LBH, TBXAS1, GPT2, GLI1, SIT1, GHR, FERMT3, PLCB2, TNC, SMAD7, BMF, ANKRD29, FGR, VAV1, SEC14L4, ARHGAP4, CDC25B
Column: 1746-6148-6-44-S1.XLS-IM_vs_CTR1-Genes_up-regulated_in_IM_treated_animals_compared_versus_control_group_1_CTR1

Genes (46): PTPRD, MT1G, MICAL2, DCDC2, PHLDA1, OLIG1, SERPINA3, JAG2, ITGA9, GPX3, SLC13A5, MOXD1, FADS1, NGEF, GPC3, A2M, PLA2G7, CARD14, CYP26A1, ITIH4, CREB3L3, LGALS4, MIDN, SPC24, PLA1A, CYP2C9, KLKB1, CCL24, POLR1H, XDH, ANKRD1, SCD, CCN1, ECEL1, PDE3A, CLDN7, MST1, CKAP4, MMP11, LBP, MX1, LAMB3, LRG1, MPL, PC, THRSP
Column: 1746-6148-6-44-S1.XLS-IM_vs_CTR3-Genes_up-regulated_in_IM_treated_animals_compared_versus_control_group_3_CTR3

Genes (16): RGS5, DMBT1, CCL14, CLEC6A, CRYBA4, SERPINB8, ACADSB, LILRA5, CCS, SYCE1, THBS1, SLC6A14, HHIPL2, ISG15, FUT1, WFDC1
Column: 1746-6148-6-44-S1.XLS-OS_vs_all_CTR-Genes_up-regulated_in_PO_treated_animals_compared_versus_all_controls_all_CTR

Genes (95): IGF2BP3, ERBB3, CAPN2, ECEL1, CCS, CDH17, SLC7A8, OSR1, TLE6, SQLE, SMAD9, CA4, NKG7, PIK3CD, HHIPL2, FDFT1, PTGS1, NMNAT2, CLDN1, LMBR1L, DHTKD1, DUSP1, NLGN4Y, RAP1GAP, ACP5, BHLHE40, CMKLR2, GLCCI1, TRPM8, SYCE1, SP5, AK8, HSPA5, GRB7, CUX2, HBB, RHOC, WASF3, APLN, SLC16A7, CELSR2, NES, SLC16A1, AJUBA, SMAD7, PDE6C, PPID, VSIG4, ARL4D, COL12A1, CRYBA4, RNF38, CINP, TSKU, ASMT, FNDC1, FBXL20, RPL4, ENTPD3, MOGAT1, FDPS, NFYB, DNAJB11, MYLK, RAD51B, FBXO32, ZNF75A, GPC3, PLVAP, NPR3, CYP11A1, ACADSB, LCP2, PTPRZ1, IRX3, IGFBP6, GZMH, TIMD4, KIF20B, TNC, THBS1, DENND1C, CASZ1, RASL11A, SERPINB8, FOXN3, TP53INP2, MANF, MT-CO1, GDPD1, WFDC1, INSIG1, HAUS5, ATP5MK, CARD11
Column: 1746-6148-6-44-S1.XLS-OS_vs_CTR1-Genes_up-regulated_in_PO_treated_animals_compared_versus_control_group_1_CTR1

Genes (43): XDH, MMP19, SEPTIN5, SLC6A14, KCNK12, ANXA13, BASP1, KSR1, CYP2C9, SNPH, ADRB3, SELPLG, FBXO44, TENM4, EFHB, ISG15, RNF213, CCS, CYP1A1, THRSP, ZNF24, PLD4, DPP4, FUT1, CHPT1, FGF1, PSMB8, HACL1, PTGR1, HERC5, A2M, SERPINB8, ASPH, SYCE1, HHIPL2, CCL14, FOXS1, ACADSB, ALG13, MX1, LILRA5, TMEM135, SORT1
Column: 1746-6148-6-44-S1.XLS-OS_vs_CTR3-Genes_up-regulated_in_PO_treated_animals_compared_versus_control_group_3_CTR3

Paper: PMC2949829
